Gene lists read by software from the paper's tables and supplementary files (Rummagene). Names were converted to human gene symbols, whatever the organism studied; row order is not kept.

Genes (45): CHMP6, ELANE, CHMP4B, CASP9, TIRAP, PYCARD, CASP4, IRF2, IL6, GZMA, CASP3, AIM2, NLRP7, GSDMB, BAK1, BAX, CASP5, NOD2, CASP8, GSDMC, NLRP6, CHMP4C, GPX4, NLRP2, IL18, SCAF11, IL1A, CHMP2B, PLCG1, IL1B, CYCS, CHMP7, NLRC4, NOD1, NLRP1, CASP6, TNF, TP63, NLRP3, IRF1, GSDMD, TP53, CHMP2A, PRKACA, CASP1
Column: 41598_2025_96158_MOESM1_ESM.docx-0-Genes

Genes (23): CASP4, CASP1, GSDMB, BAK1, PLCG1, PYCARD, GZMA, CASP5, NOD2, TP63, GSDMC, TNF, HMGB1, NLRP1, NLRP6, IRF1, CASP6, BAX, IL1B, IL18, CHMP2A, GPX4, NLRP3
Column: 41598_2025_96158_MOESM2_ESM.docx-0-Gene

Paper: PMC12041580
